Paper: PMC4046657
Gene lists read by software from the paper's tables and supplementary files (Rummagene). Names were converted to human gene symbols, whatever the organism studied; row order is not kept.

Column: 12864_2013_Article_5655.nxml--Gene_symbol
Caption: upregulation of aryl hydrocarbon receptor (AHR) system was also observed and displayed in Table **5**  Other significant genes screened from microarraysAHRARNT2CYP1B1CYP19A1CYP3A5FOXO1HS3ST1G0S2CDKN2BINHBB
Genes (10): AHR ARNT2 CDKN2B CYP19A1 CYP1B1 CYP3A5 FOXO1 G0S2 HS3ST1 INHBB

Column: 12864_2013_5655_MOESM2_ESM.xls-13817_up_Intersection_CSF_down-Unnamed_4
Caption: behavioral changes of these cells. Screening based on the cross-correlation analysis with the software, Agilent.TwoColor.**2**  Additional file 2: Cross-correlation analysis. The list of genes screened by the cross-correlation analysis as well as their expression ratios. (XLS 5 MB)
Genes (198): ABCA1 ABCC4 ADAMTS3 ADAMTS4 ADAMTS5 ADGRG1 AHR AHRR AKR1B10 AMPD3 ANGPTL4 ANKH ARHGAP26 ARL4C ARRDC3 ASF1A ATP2B1 BACH2 BAMBI BAZ2B BCL2L11 BMP2 BRMS1L CCDC30 CCL7 CDK13 CDKN2B CEMIP CHRM2 CHST1 CILK1 COL15A1 COL24A1 CPEB1 CREBRF CXADR CYP19A1 CYP1A1 DAAM1 DGKG DIXDC1 DLL1 DLX2 DNAJC6 DNMT3A DPYSL3 E2F7 EDNRA EGR1 EGR2 EPC2 EPHA7 EREG ETV1 F2R FAM117B FMNL3 FOXF1 FOXO1 FOXQ1 FRAT1 FRAT2 G0S2 GAP43 GATAD2B GPR137C GREM2 HBP1 HES1 HGF HIPK2 HTR2A HTR7 IGDCC4 IGF1R IGFBP5 INSR IRAK2 ITGA10 ITGB8 ITPR1 JARID2 JMY JUNB KCND2 KCNE4 KDM6B KDR KIAA1549 KIF5C KIT KLF9 KLHL24 LDLRAD4 LEF1 LHFPL2 LIF LMO2 LONRF2 LRFN5 LRIG1 LRP4 LRRK2 MAFB MAP2 MAP3K4 MAP3K8 MDGA1 MEGF9 MEX3A MEX3B MID1 MMAB MMD MMP1 MON2 MRTFB MTSS1 MXI1 MYLIP NAMPT NCKAP5 NKAIN1 NOVA1 NPTX1 PCDH18 PDCD4 PDGFRA PDK4 PECAM1 PELI1 PELI2 PFKFB4 PIEZO2 PIK3IP1 PITPNC1 PLXNA4 PMEPA1 PNRC1 PRR5L PTGS2 PTPRB RARB RASD1 RASSF2 RGCC RGS17 RHOBTB1 RHOU RIPK4 RMND5A RNF186 RPS6KA5 SCG2 SEMA3A SGCG SHC4 SIPA1L2 SLC13A3 SLC16A6 SLC2A12 SLC40A1 SLC6A6 SLC7A11 SMIM3 SNX9 SOX13 SOX17 SOX4 SPART SPRY1 SQSTM1 ST8SIA4 STC1 STK17B STK38L STON1 SYNDIG1 TBC1D8 TIPE3 TMEM121B TNFAIP8 TNFSF9 TP53 TP53INP1 TRIB2 TSC22D1 TSHZ1 ULK1 UNC13C UNKL VAMP1 YPEL2 ZCCHC14 ZMIZ1 ZNF521 ZNF608 ZSWIM5

Column: 12864_2013_5655_MOESM2_ESM.xls-13817_down_Intersection_CSF_up-Unnamed_4
Genes (64): ADGRG6 ADRB2 AMOTL2 AP1S3 ATP10A BDNF BRIP1 C1orf21 CALD1 CALM2 CAV1 CDC25A CPED1 DLC1 DMD DTL DUSP1 DUSP9 EFNB2 EMP1 FRMD6 GHR INHBB IPO5 KCNK3 KRT80 LRRN3 MARCHF4 MEST MET MSRB3 MYBL1 MYOF NFIB NRK NRXN3 PAPSS2 PCDH10 PCLAF PDE11A PEAR1 PMAIP1 POLQ RCAN1 RGMB RGS4 RRAS2 SAMD12 SHROOM3 SLC7A1 SNX24 STX12 SYNPO THBS1 TIMP3 TM6SF1 TRAIP TRAM2 UBASH3B UHRF1 UTRN VASP VGLL3 WDR1

Column: 12864_2013_5655_MOESM2_ESM.xls-Significant_up-GeneName
Genes (464): AADAC AANAT ABCA1 ABCA13 ABCA6 ABCA8 ABCC4 ACKR3 ADAMTS14 ADAMTS3 ADAMTS4 ADAMTS5 ADGRA3 ADGRE2 ADGRG1 AGPAT4 AHR AHRR AKR1B1 AKR1B10 AKR1B15 AKR1C1 AKR1C3 ALOX5AP ALPK3 AMPD3 ANGPT2 ANGPTL4 ANK3 ANKH ANKRD10 ANKRD44 ANXA10 APOA1 AREG ARG2 ARHGAP26 ARL4C ARMC9 ARNT2 ARRDC3 ARVCF ASF1A ATP2B1 AUH B3GNT5 BAALC BACH2 BAMBI BATF BAZ2B BCL2A1 BCL2L11 BDH1 BDH2 BDKRB2 BIK BMERB1 BMF BMP2 BPGM BRINP3 BRMS1L C10orf90 C11orf96 C16orf86 C1QTNF6 C9orf72 CALHM6 CAPS2 CCDC102B CCDC30 CCL2 CCL7 CCNB3 CDH18 CDK13 CDK5RAP2 CDKN2B CDO1 CEMIP CEP162 CEP19 CFAP206 CHRM2 CHRM3 CHST1 CILK1 CISH CLCN3 CLN8 CMKLR1 COL13A1 COL15A1 COL24A1 COL5A3 COL7A1 COMP COQ8A CPEB1 CPZ CREBRF CRLF1 CRTC1 CSF1R CSRP2 CTSC CTSL CXADR CXCL10 CXCR4 CXXC4 CXXC5 CYP19A1 CYP1A1 CYP1B1 CYP2S1 CYP3A5 DAAM1 DACT3 DCSTAMP DDR1 DEPP1 DEPTOR DGKG DIXDC1 DLL1 DLX2 DMTN DNAJC6 DNALI1 DNMT3A DPYSL3 DRC10 E2F7 EDNRA EFR3B EGR1 EGR2 EHF EPC2 EPGN EPHA7 EPHX1 EPHX4 EREG ESPNL ETV1 F2R F2RL1 FAM117B FANK1 FBXL20 FBXO32 FCGR2B FMNL3 FOSB FOXF1 FOXO1 FOXQ1 FRAT1 FRAT2 G0S2 G6PD GALM GAP43 GATAD2B GDF15 GEM GNA13 GNG11 GNG2 GP1BB GPNMB GPR137C GPR183 GPR68 GPRC5C GRB14 GREM2 GSR H2BC21 HBP1 HES1 HEY1 HGF HIPK2 HK2 HMOX1 HS3ST1 HSD11B1 HSD17B2 HSPB3 HSPB7 HTR2A HTR7 HTRA3 HVCN1 IFNAR2 IFNE IGDCC4 IGF1R IGFBP5 IL1A IL1B IL1RN IL24 IL33 IL4I1 IL6ST INPP4B INSR IP6K2 IRAK2 ITGA10 ITGA11 ITGA2 ITGB8 ITPR1 JAKMIP3 JARID2 JMY JUNB JUP KALRN KCND2 KCNE4 KCTD12 KDM6B KDR KIAA1549 KIF5C KIT KLF9 KLHL24 LACC1 LAMB3 LCA5 LDLRAD4 LEF1 LHFPL2 LIF LIPG LMO2 LONRF2 LPAR6 LRFN2 LRFN5 LRIG1 LRP4 LRRC73 LRRK2 LSAMP MAFB MALL MAP1LC3C MAP2 MAP3K4 MAP3K8 MCTP1 MDGA1 MEDAG MEGF9 MEX3A MEX3B MFSD2B MID1 MMAB MMD MMP1 MMP10 MMP3 MON2 MRTFB MSC MTHFD2L MTSS1 MXI1 MYLIP NAMPT NARF NCKAP5 NDRG2 NDRG4 NFIL3 NKAIN1 NMB NOTCH3 NOVA1 NPM2 NPPC NPTX1 NR0B1 NTS OLFML2A OTULINL P2RY6 PABPN1L PAQR5 PARD6G PARP11 PCDH18 PDCD4 PDGFRA PDGFRB PDK4 PECAM1 PELI1 PELI2 PENK PFKFB4 PGD PGPEP1 PHEX PIEZO2 PIK3IP1 PIN4 PIR PITPNC1 PIWIL4 PLA2G2F PLA2G4A PLA2G4C PLAU PLXNA4 PMCH PMEPA1 PNMA8A PNRC1 PRR5L PRRT2 PRSS35 PTGS2 PTPRB RAB27B RAB7B RADX RARB RASD1 RASGRP3 RASSF2 RBBP4 RELB RFTN2 RGCC RGS17 RGS2 RHOBTB1 RHOU RIMBP3 RIPK4 RIPOR3 RMND5A RNF112 RNF144A RNF186 ROBO4 RPS6KA5 SALL2 SAV1 SCG2 SCG5 SCIN SDCBP2 SEMA3A SERPIND1 SERPINE3 SGCG SH3KBP1 SHC4 SHISAL1 SHLD1 SIPA1L2 SLC12A8 SLC13A3 SLC14A1 SLC16A6 SLC1A3 SLC22A23 SLC2A12 SLC40A1 SLC6A15 SLC6A6 SLC7A11 SLC7A8 SLC9A9 SLCO2B1 SMIM3 SNTB1 SNX9 SORBS2 SORD SOX13 SOX17 SOX4 SPART SPINK4 SPRY1 SQSTM1 SRRM3 ST6GAL1 ST6GAL2 ST8SIA4 STATH STC1 STK17B STK38L STON1 STON1-GTF2A1L SYNDIG1 SYT14 TAMALIN TBC1D8 TCF7 TCP11L2 TDO2 TFPI2 TGFB3 THBD TIPE3 TMEM119 TMEM121B TMEM156 TMEM158 TMEM26 TNFAIP6 TNFAIP8 TNFRSF11B TNFSF13B TNFSF9 TNIP3 TP53 TP53INP1 TPST1 TRAF1 TRIB2 TRIM47 TRPA1 TSC22D1 TSHZ1 TSPAN13 TTC29 TYRP1 ULK1 UNC13C UNKL VAMP1 VDR VSIG10L WLS YPEL2 ZC2HC1A ZCCHC14 ZCWPW1 ZFYVE28 ZMIZ1 ZNF177 ZNF184 ZNF214 ZNF521 ZNF608 ZNF610 ZNF667 ZSWIM5

Column: 12864_2013_5655_MOESM2_ESM.xls-Significant_up-GeneSymbol
Genes (460): AADAC AANAT ABCA1 ABCA13 ABCA6 ABCA8 ABCC4 ACKR3 ADAMTS14 ADAMTS3 ADAMTS4 ADAMTS5 ADGRA3 ADGRE2 ADGRG1 AGPAT4 AHR AHRR AKR1B1 AKR1B10 AKR1B15 AKR1C1 AKR1C3 ALOX5AP ALPK3 AMPD3 ANGPT2 ANGPTL4 ANK3 ANKH ANKRD10 ANKRD44 ANXA10 APOA1 AREG ARG2 ARHGAP26 ARL4C ARMC9 ARNT2 ARRDC3 ARVCF ASF1A ATP2B1 AUH B3GNT5 BAALC BACH2 BAMBI BATF BAZ2B BCL2A1 BCL2L11 BDH1 BDH2 BDKRB2 BIK BMERB1 BMF BMP2 BPGM BRINP3 BRMS1L C10orf90 C16orf86 C1QTNF6 C9orf72 CALHM6 CAPS2 CCDC102B CCDC30 CCL2 CCL7 CCNB3 CDH18 CDK13 CDK5RAP2 CDKN2B CDO1 CEMIP CEP162 CEP19 CFAP206 CHRM2 CHRM3 CHST1 CILK1 CISH CLCN3 CLN8 CMKLR1 COL13A1 COL15A1 COL24A1 COL5A3 COL7A1 COMP COQ8A CPEB1 CPZ CREBRF CRLF1 CRTC1 CSF1R CSRP2 CTSC CTSL CXADR CXCL10 CXCR4 CXXC4 CXXC5 CYP19A1 CYP1A1 CYP1B1 CYP2S1 CYP3A5 DAAM1 DACT3 DCSTAMP DDR1 DEPP1 DEPTOR DGKG DIXDC1 DLL1 DLX2 DMTN DNAH17 DNAJC6 DNALI1 DNMT3A DPYSL3 DRC10 E2F7 EDNRA EFR3B EGR1 EGR2 EHF EPC2 EPGN EPHA7 EPHX1 EPHX4 EREG ESPNL ETV1 F2R F2RL1 FAM117B FANK1 FBXO32 FCGR2B FMNL3 FOSB FOXF1 FOXO1 FOXQ1 FRAT1 FRAT2 G0S2 G6PD GALM GAP43 GATAD2B GDF15 GEM GNA13 GNG11 GNG2 GPNMB GPR137C GPR183 GPR68 GPRC5C GRB14 GREM2 GSR H2BC21 HBP1 HES1 HEY1 HGF HIPK2 HK2 HMOX1 HS3ST1 HSD11B1 HSD17B2 HSPB3 HSPB7 HTR2A HTR7 HTRA3 HVCN1 IFNAR2 IFNE IGDCC4 IGF1R IGFBP5 IL1A IL1B IL1RN IL24 IL33 IL4I1 IL6ST INPP4B INSR IP6K2 IRAK2 ITGA10 ITGA11 ITGA2 ITGB8 ITPR1 JAKMIP3 JARID2 JMY JUNB JUP KCND2 KCNE4 KCTD12 KDM6B KDR KIAA1549 KIF5C KIT KLF9 KLHL24 LACC1 LAMB3 LCA5 LDLRAD4 LEF1 LHFPL2 LIF LIPG LMO2 LONRF2 LPAR6 LRFN2 LRFN5 LRIG1 LRP4 LRRC73 LRRK2 LSAMP MAFB MALL MAP1LC3C MAP2 MAP3K4 MAP3K8 MCTP1 MDGA1 MEDAG MEGF9 MEX3A MEX3B MFSD2B MID1 MMAB MMD MMP1 MMP10 MMP3 MON2 MRTFB MSC MTHFD2L MTSS1 MXI1 MYLIP NAMPT NARF NCKAP5 NDRG2 NDRG4 NFIL3 NKAIN1 NMB NOTCH3 NOVA1 NPM2 NPPC NPTX1 NR0B1 NTS OLFML2A OTULINL P2RY6 PAQR5 PARD6G PARP11 PCDH18 PDCD4 PDGFRA PDGFRB PDK4 PECAM1 PELI1 PELI2 PENK PFKFB4 PGD PGPEP1 PHEX PIEZO2 PIK3IP1 PIN4 PIR PITPNC1 PIWIL4 PLA2G2F PLA2G4A PLA2G4C PLAU PLXNA4 PMCH PMEPA1 PNMA8A PNRC1 PRR5L PRRT2 PRSS35 PTGS2 PTPRB RAB27B RAB7B RADX RARB RASD1 RASGRP3 RASSF2 RBBP4 RELB RFTN2 RGCC RGS17 RGS2 RHOBTB1 RHOU RIMBP3 RIPK4 RIPOR3 RMND5A RNF112 RNF144A RNF186 ROBO4 RPS6KA5 SALL2 SAV1 SCG2 SCG5 SCIN SDCBP2 SEMA3A SERPIND1 SERPINE3 SGCG SH3KBP1 SHC4 SHISAL1 SHLD1 SIPA1L2 SLC12A8 SLC13A3 SLC14A1 SLC16A6 SLC1A3 SLC22A23 SLC2A12 SLC40A1 SLC6A15 SLC6A6 SLC7A11 SLC7A8 SLC9A9 SLCO2B1 SMIM3 SNTB1 SNX9 SORBS2 SORD SOX13 SOX17 SOX4 SPART SPINK4 SPRY1 SQSTM1 SRRM3 ST6GAL1 ST6GAL2 ST8SIA4 STATH STC1 STK17B STK38L STON1 STON1-GTF2A1L SYNDIG1 SYT14 TAMALIN TBC1D8 TCF7 TCP11L2 TDO2 TFPI2 TGFB3 THBD TIPE3 TMEM119 TMEM121B TMEM156 TMEM158 TMEM26 TNFAIP6 TNFAIP8 TNFRSF11B TNFSF13B TNFSF9 TNIP3 TP53 TP53INP1 TPST1 TRAF1 TRIB2 TRIM47 TRPA1 TSC22D1 TSHZ1 TSPAN13 TTC29 TYRP1 ULK1 UNC13C UNKL VAMP1 VDR VSIG10L WLS YPEL2 ZC2HC1A ZCCHC14 ZCWPW1 ZFYVE28 ZMIZ1 ZNF177 ZNF184 ZNF214 ZNF521 ZNF608 ZNF610 ZNF667 ZSWIM5

Column: 12864_2013_5655_MOESM2_ESM.xls-Significant_down-GeneName
Genes (492): ACAT2 ACTA2 ACTB ACTG1 ACTG2 ACTL8 ACTN1 ACTN3 ADAMTS1 ADAMTS13 ADARB1 ADGRG6 ADRA1B ADRB2 AFAP1 AHNAK AJUBA ALDH1A1 ALPK2 AMIGO2 AMOTL2 ANKRD1 ANKRD13A ANKRD27 ANLN ANO4 ANXA1 ANXA3 ANXA8L1 AOX1 AP1S3 ARHGDIB ARHGEF28 ARL4A ARL6IP6 ARSJ ASF1B ASPM ASTN2 ATAD2 ATL3 ATP10A ATP2B4 ATP6V0A4 ATP8B1 AUNIP AURKB BARD1 BATF3 BBOF1 BDNF BIRC5 BLM BMP6 BMPER BNC1 BRCA1 BRIP1 BUB1 BUB1B C12orf75 C1orf21 C3orf70 C6orf132 C8orf34 CALD1 CALM2 CAV1 CAV2 CAV3 CAVIN1 CCBE1 CCDC81 CCDC85A CCDC85C CCN1 CCN2 CCNA2 CCNB1 CCNB2 CCNE2 CD274 CDC20 CDC25A CDC25C CDC45 CDCA3 CDCA5 CDCA7 CDCA7L CDCA8 CDK1 CDKN2C CDKN3 CDT1 CENPA CENPE CENPF CENPK CENPM CENPQ CENPU CEP55 CEP78 CFL2 CFLAR CGNL1 CHAF1B CHTF18 CIMIP2A CKAP2L CLCN4 CLDN1 CLIC4 CLMB CLSPN CMKLR2 CNN1 CNN2 COBLL1 COL25A1 COL4A4 CORO1C CPED1 CPPED1 CRIM1 CSRP1 CTNNAL1 CTPS1 DAB2 DAW1 DCLRE1B DDAH1 DDIAS DDIT4L DENND2D DEPDC1 DEPDC7 DIAPH3 DKK1 DLC1 DLGAP5 DMD DNAH10 DPF3 DSCC1 DSP DTL DUSP1 DUSP9 E2F1 E2F2 EDN1 EFNB2 EGF ELOVL2 EMP1 ENC1 EPG5 EPSTI1 ERCC2 ERCC6L ESCO2 EVA1A EXO1 EZR F3 FAM111B FAM241B FANCA FANCD2 FANCI FAR2 FAXDC2 FBXO5 FERMT2 FGD4 FGF1 FILIP1L FLNC FOXA3 FOXD1 FOXM1 FREM1 FRMD3 FRMD6 FST FSTL3 GADD45A GADD45B GBP1 GCNT1 GHR GINS1 GINS2 GINS4 GNAZ GPRC5A GRB10 GSTCD GTSE1 H1-5 H2AC13 H2AC16 H2AC17 H3C15 H3C2 HACD1 HAUS8 HBEGF HELLS HERC4 HJURP HKDC1 HMGB2 HMMR HNMT HOXB9 HSD11B2 HSD17B6 HTR2B HYI INHBB INTU IPO5 IQCJ-SCHIP1 IRAG1 ITGA6 ITGB1BP2 ITIH5 JPH2 JPH4 KALRN KCNJ8 KCNK2 KCNK3 KCNS3 KCTD4 KIF11 KIF15 KIF18A KIF20A KIF20B KIF23 KIF2C KIF4A KIFC1 KIRREL3 KLF2 KLF6 KNL1 KNTC1 KRT18 KRT19 KRT34 KRT80 KRTAP1-5 LATS2 LGALSL LIMA1 LIMCH1 LIMS2 LMNB1 LMO7 LMOD1 LRRC38 LRRN3 LSM11 LYPD6 LYPD6B MACIR MAD2L1 MAGEE1 MAP3K7CL MB21D2 MCM10 MCM5 MCM6 MELK MEST MET MGLL MICAL3 MKI67 MMS22L MND1 MPP4 MRGPRF MSRB3 MTFR2 MYADM MYB MYBL1 MYCT1 MYEF2 MYL12A MYOCD MYOF MYPN NABP1 NCAPG NCAPG2 NDC80 NEDD4L NEDD9 NEXN NF2 NFIB NIPAL3 NLN NLRP5 NMT2 NPPB NRK NRXN3 NTF3 NUAK2 NUF2 NUSAP1 OGFRL1 OIP5 OR2M3 ORC1 ORC6 ORM1 OXTR PAPSS2 PAX6 PBK PCDH10 PCLAF PDCD1LG2 PDE11A PDLIM5 PEAR1 PHLDB2 PIMREG PKMYT1 PKP4 PLAAT1 PLCE1 PLCL2 PLEKHA2 PLK4 PLPP3 PMAIP1 PODXL POLE2 POLQ POTEE POTEF PPP1R13L PPP1R3B PPP1R3C PPP4R4 PRC1 PRIM1 PRIM2 PRKAG2 PRR11 PRR20B PRUNE2 PSAT1 PSCA PSMC3IP PSRC1 PTX3 PVR RAB3B RACGAP1 RAD18 RAD51 RAD51AP1 RAD54L RALGPS2 RBL1 RBM24 RBMS3 RCAN1 RCAN3 RECK RELN RFC4 RFLNA RGMB RGS4 RNF182 ROR1 RRAS2 RRM2 S100A10 S1PR1 SACK1D SAMD12 SAMD13 SAMD4A SCHIP1 SCN8A SCN9A SEMA3C SGK1 SGMS2 SGTB SH2D4A SH2D5 SHCBP1 SHISA3 SHROOM3 SKA1 SKA2 SKA3 SLC16A7 SLC22A15 SLC25A4 SLC7A1 SLC8A1 SLIT2 SMURF2 SNX24 SORBS1 SPAG5 SPATA31A1 SPATS1 SPC25 SSTR1 ST6GALNAC5 STIL STK32B STX12 STXBP6 SULT1E1 SYNE1 SYNPO TACC3 TBC1D2 TBC1D31 TCF19 TENM2 THBS1 TIAM1 TIAM2 TICRR TIMP3 TK1 TM6SF1 TMEM237 TMEM47 TOP2A TOX TPD52L1 TPM1 TPX2 TRAF5 TRAIP TRAK1 TRAM2 TRIM6 TRIP13 TRPC4 TTK TUBA1A TUBA1B TUBA1C TUBB TUBB2A TUBB4B TUBB6 TUBB8 TUFT1 TYMS UAP1 UBASH3B UBE2C UBE2T UGCG UHRF1 USP53 UTRN VASP VGLL3 WDR1 WNK4 WWC1 XYLT1 YWHAH ZDHHC2 ZG16B ZGRF1 ZNF467 ZNF703 ZWILCH ZWINT

Column: 12864_2013_5655_MOESM2_ESM.xls-Significant_down-GeneSymbol
Genes (487): ACAT2 ACTA2 ACTB ACTG1 ACTL8 ACTN1 ACTN3 ADAMTS1 ADAMTS13 ADARB1 ADGRG6 ADRA1B ADRB2 AFAP1 AHNAK AJUBA ALDH1A1 ALPK2 AMIGO2 AMOTL2 ANKRD1 ANKRD13A ANKRD27 ANLN ANO4 ANXA1 ANXA3 ANXA8L1 AOX1 AP1S3 ARHGDIB ARHGEF28 ARL4A ARL6IP6 ARSJ ASF1B ASPM ASTN2 ATAD2 ATL3 ATP10A ATP2B4 ATP6V0A4 ATP8B1 AUNIP AURKB BARD1 BATF3 BBOF1 BDNF BIRC5 BLM BMP6 BMPER BNC1 BRCA1 BRIP1 BUB1 BUB1B C12orf75 C1orf21 C3orf70 C6orf132 C8orf34 CALD1 CALM2 CAV1 CAV2 CAV3 CAVIN1 CCBE1 CCDC81 CCDC85A CCDC85C CCN1 CCN2 CCNA2 CCNB1 CCNB2 CCNE2 CD274 CDC20 CDC25A CDC25C CDC45 CDCA3 CDCA5 CDCA7 CDCA7L CDCA8 CDKN2C CDKN3 CDT1 CENPA CENPE CENPF CENPK CENPM CENPQ CENPU CEP55 CEP78 CFL2 CFLAR CGNL1 CHAF1B CHTF18 CIMIP2A CKAP2L CLCN4 CLDN1 CLIC4 CLMB CLSPN CMKLR2 CNN1 CNN2 COBLL1 COL25A1 COL4A4 CORO1C CPED1 CPPED1 CRIM1 CSRP1 CTNNAL1 CTPS1 DAB2 DAW1 DCLRE1B DDAH1 DDIAS DDIT4L DENND2D DEPDC1 DEPDC7 DIAPH3 DKK1 DLC1 DLGAP5 DMD DNAH10 DPF3 DSCC1 DSP DTL DUSP1 DUSP9 E2F1 E2F2 EDN1 EFNB2 EGF ELOVL2 EMP1 ENC1 EPG5 EPSTI1 ERCC2 ERCC6L ESCO2 EVA1A EXO1 EZR F3 FAM111B FAM241B FANCA FANCD2 FANCI FAR2 FAXDC2 FBXO5 FERMT2 FGD4 FGF1 FILIP1L FLNC FOXA3 FOXD1 FOXM1 FREM1 FRMD3 FRMD6 FST FSTL3 GADD45A GADD45B GBP1 GCNT1 GHR GINS1 GINS2 GINS4 GNAZ GPRC5A GRB10 GSTCD GTSE1 H1-5 H2AC13 H2AC16 H2AC17 H3C15 H3C2 HACD1 HAUS8 HBEGF HELLS HERC4 HJURP HKDC1 HMGB2 HMMR HNMT HOXB9 HSD11B2 HSD17B6 HTR2B HYI INHBB INTU IPO5 IRAG1 ITGA6 ITGB1BP2 ITIH5 JPH2 KALRN KCNJ8 KCNK2 KCNK3 KCNS3 KCTD4 KIF11 KIF15 KIF18A KIF20A KIF20B KIF23 KIF2C KIF4A KIFC1 KIRREL3 KLF2 KLF6 KNL1 KNTC1 KRT18 KRT19 KRT34 KRT80 KRTAP1-5 LATS2 LGALSL LIMA1 LIMCH1 LIMS2 LMNB1 LMO7 LMOD1 LRRC38 LRRN3 LSM11 LYPD6 LYPD6B MACIR MAD2L1 MAGEE1 MAP3K7CL MB21D2 MCM10 MCM5 MCM6 MELK MEST MET MGLL MICAL3 MKI67 MMS22L MND1 MPP4 MRGPRF MSRB3 MTFR2 MYADM MYB MYBL1 MYCT1 MYEF2 MYL12A MYOCD MYOF MYPN NABP1 NCAPG NCAPG2 NDC80 NEDD4L NEDD9 NEXN NF2 NFIB NIPAL3 NLN NLRP5 NMT2 NPPB NRK NRXN3 NTF3 NUAK2 NUF2 NUSAP1 OGFRL1 OIP5 OR2M3 ORC1 ORC6 ORM1 OXTR PAPSS2 PAX6 PBK PCDH10 PCLAF PDCD1LG2 PDE11A PDLIM5 PEAR1 PHLDB2 PIMREG PKMYT1 PKP4 PLAAT1 PLCE1 PLCL2 PLEKHA2 PLK4 PLPP3 PMAIP1 PODXL POLE2 POLQ POTEE POTEF PPP1R13L PPP1R3B PPP1R3C PPP4R4 PRC1 PRIM1 PRIM2 PRKAG2 PRR11 PRR20B PRUNE2 PSAT1 PSCA PSMC3IP PSRC1 PTX3 PVR RAB3B RACGAP1 RAD18 RAD51 RAD51AP1 RAD54L RALGPS2 RBL1 RBM24 RBMS3 RCAN1 RCAN3 RECK RELN RFC4 RFLNA RGMB RGS4 RNF182 ROR1 RRAS2 RRM2 S100A10 S1PR1 SACK1D SAMD12 SAMD13 SAMD4A SCHIP1 SCN8A SCN9A SEMA3C SGK1 SGMS2 SGTB SH2D4A SH2D5 SHCBP1 SHISA3 SHROOM3 SKA1 SKA2 SKA3 SLC16A7 SLC22A15 SLC25A4 SLC7A1 SLC8A1 SLIT2 SMURF2 SNX24 SORBS1 SPAG5 SPATA31A1 SPATS1 SPC25 SSTR1 ST6GALNAC5 STIL STK32B STX12 STXBP6 SULT1E1 SYNE1 SYNPO TACC3 TBC1D2 TBC1D31 TCF19 TENM2 THBS1 TIAM1 TIAM2 TICRR TIMP3 TK1 TM6SF1 TMEM237 TMEM47 TOP2A TOX TPD52L1 TPM1 TPX2 TRAF5 TRAIP TRAK1 TRAM2 TRIM6 TRIP13 TRPC4 TTK TUBA1A TUBA1B TUBA1C TUBB TUBB2A TUBB4B TUBB6 TUFT1 TYMS UAP1 UBASH3B UBE2C UBE2T UGCG UHRF1 USP53 UTRN VASP VGLL3 WDR1 WNK4 WWC1 XYLT1 YWHAH ZDHHC2 ZG16B ZGRF1 ZNF467 ZNF703 ZWILCH ZWINT
